Paper: PMC11339399
Gene lists read by software from the paper's tables and supplementary files (Rummagene). Names were converted to human gene symbols, whatever the organism studied; row order is not kept.

Column: 41419_2024_7000_MOESM1_ESM.docx-1-Symbol
Genes (91): ABCA10 AHNAK2 AIM2 ARID5A BMAL2 BST1 CALHM5 CCL22 CCL26 CCL3L3 CCL5 CD55 CDC42EP2 CEACAM1 CTSA CX3CL1 CXCL11 CYP3A7 DHRS2 DHRS7 DHX58 EPO FCMR GBP5 GOLGA2 H2BC11 HEATR4 HERC5 HERC6 HLA-B HMGA2 ICAM1 IFI16 IFI44 IFI6 IFIH1 IFIT1 IFIT2 IFIT3 IL18 IL1R1 IL1RN IL7R IRAK2 IRGC ISG15 ISG20 ITGA2 ITGA5 KITLG LGALS9 LPCAT1 MAGED2 MARCHF4 MICA MVP NAV3 NCF2 NDUFB1 OAS2 OAS3 OASL PLXNA4 PML RAB7B RABGGTB RBM14 RCSD1 RIGI RSAD2 SAMM50 SDF2L1 SEC23A SEC62 SOCS1 SPAG9 SPINK6 SPMIP8 SPOCK1 STING1 TAGLN2 TAP1 TFPI2 TFRC TMCO1 TYMP ULBP3 WARS1 YBX1 ZBTB32 ZC3HAV1

Column: 41419_2024_7000_MOESM1_ESM.docx-2-Symbol
Genes (5): ANXA2 H1-3 HSP90AB1 TAGLN2 YBX1

Column: 41419_2024_7000_MOESM1_ESM.docx-4-Gene
Genes (5): MYC SOX9 SP1 TAGLN2 YBX1

Column: 41419_2024_7000_MOESM1_ESM.docx-5-Gene
Genes (7): IFNAR1 IRF3 MYC SOX9 STING1 TAGLN2 YBX1

Column: 41419_2024_7000_MOESM1_ESM.docx-6-Gene
Genes (13): HLA-B IFI16 IFIT1 IFIT2 IFIT3 ISG15 MVP OAS3 STAT1 TAGLN2 TAP1 WARS1 YBX1
